Paper: PMC9479266
Gene lists read by software from the paper's tables and supplementary files (Rummagene). Names were converted to human gene symbols, whatever the organism studied; row order is not kept.

Column: 13046_2022_2475_MOESM1_ESM.docx-1-Gene
Caption: The exhaustive information of materials and methods were described in the **supplementary materials and methods**  Additional file 1: Supplementary materials. FigureS1. (A) ETV1expression in LIHC and correlation of ETV1 expression with overallsurvival were analyzed in LIHC according to the data of The Cancer Genome Atlas(TCGA). (B) CellCounting Kit-8 (CCK8) assay assessing the cell proliferation of theETV1-overexpressing PLC/PRF/5 cells and ETV1-knockdown MHCC97H cells. (C) Colony formation assay showing the proliferationof the indicated HCC cells. Therepresentative photos were shown and the cell numbers were quantified. (D-F) Tumorgrowth of the indicated HCC cells was assessed by subcutaneous xenograft tumormodels. The tumor volume and weight were shown in (D) and (E), the representative images of Ki67 were shownin (F). n = 5 in each group. (G) The correlation between ETV1 expression and PTK2 or MET expression inTCGA-LIHC and GEO database. *p < 0.05, ****p < 0.0001. Data were shown as Mean ± SD. Figure S2. ETV1 binding sites withinthe promoter regions of PTK2. Thesequences highlighted in yellow represent the three binding sites of ETV1 onthe PTK2 promoter, and the arrow represents the transcription initiation sites.The mutagenesis of the promoter sequencewere annotated. Figure S3. ETV1binding sites within the promoter regions of MET. The sequenceshighlighted in yellow represent the four binding sites of ETV1 onthe MET promoter, and the arrow represents the transcription initiation sites.The mutagenesis of the promoter sequence were annotated. Figure S4. (A-C) Western blotverifying PTK2 and MET knockdown effect in PLC/PRF/5-ETV1 cells and ELK1knockdown effect in PLC/PRF/5 cells. FigureS5. (A) The expression levels of MTDH, RHOA, TCF4 and MCL1 were determined in the indicated cells by real-time PCR. (B) Westernblotting assays of MTDH, RHOA, TCF4 and MCL1 in the indicated cells transfected with lentivirus. (C) The migratingand invasive capability of the indicated cells was determined via transwellassay. Figure S6. (A) The level of ETV1 in the PLC/PRF/5 cells upon HGFtreatment with/without ERK1/2 knockdown. Figure S7. Transcription factors binding siteswithin the promoter regions of ETV1. The sequences highlighted in blue represent the four binding sites ofELK1 on the ETV1 promoter. The yellow highlighted sequences representthe one binding site of ETS1 onthe ETV1 promoter. The sequenceshighlighted in grey represent the binding site of SP1 on the ETV1promoter. The red highlighted sequences represent the binding site of NF-ΚB1 onthe ETV1 promoter. The pink highlighted sequences represent the bindingsequence of STAT3 on the ETV1 promoter. The arrows representtranscription start sites. The mutagenesis of the promoter sequence wereannotated. Figure S8. (A)Representative IHC staining of ETV1 is shown. (B) Pearsoncorrelation analyses between ETV1 IHC score and the levels of serum HGF in HCCpatients. n=30. (C) The correlation between ETV1 expression and HGF [...]
Genes (81): ADAM17, AKT1, ANGPT2, BAX, BCL2, BCL2L1, BID, BIRC2, BIRC5, CASP8, CCL5, CCND1, CCND2, CDH1, CDH13, CDKN1A, CDKN1B, CDKN2A, CFLAR, CXCR4, DAB2IP, DLC1, E2F1, EGF, EGFR, EP300, FADD, FAS, FHIT, FZD7, GADD45B, GSTP1, HGF, HHIP, HRAS, IGF2, IGFBP1, IGFBP3, IRS1, ITGB1, LEF1, MCL1, MET, MSH2, MSH3, MTDH, MYC, NFKB1, NRAS, OPCML, PDGFRA, PIN1, PTEN, PTGS2, PTK2, PYCARD, RAC1, RASSF1, RB1, RELN, RHOA, RUNX3, SFRP2, SMAD4, SMAD7, SOCS1, SOCS3, STAT3, TCF4, TERT, TGFA, TGFB1, TGFBR2, TLR4, TNFRSF10B, TNFSF10, TP53, VEGFA, WT1, XIAP, YAP1
